Source: Rummagene, which extracts columns of genes from supplementary tables. Genes are given as human symbols even where the study used another organism, and not in the table's order.

Genes (315): GAL S100A7 H2AC4 S100A2 H4C11 RNF144B TNFRSF12A HSD11B1 PRR4 KRT16 DSC2 HAS3 IGFL1 CIMAP1B TYMP TYRP1 SQLE SFN CNTFR CCL13 PHLDA2 CCL22 ISG15 KRT5 CHAD RPS6KA4 NOCT IL36RN SERHL2 H2BC17 CCL19 FGFBP1 DSG3 KLK10 H1-5 P2RY2 RASGRP1 TXN CCL1 HRH1 LCE3A KRT79 KRT6C PRSS22 SERPINB4 H2BC9 AWAT2 NCCRP1 WDFY4 AKR1B10 KRT77 PI3 ALOX12B MFHAS1 SPRR2B SERPINB13 IGFBP3 AQP5 ALOX15 PYCARD LYZ AZGP1 IFI6 ELOVL3 PTGDS CHI3L2 H3C7 SELPLG SPRR2D UGT1A7 LURAP1L COMP LCE3E IVL PIP HCAR2 BCL3 MUCL1 PARP9 IFI30 COL6A6 ANGPTL4 CA6 CD24 CYSRT1 SCGB2A1 S100A7A DTX3L OVCA2 H2BC13 H1-1 CLDN3 AADACL3 GJB6 ACP7 TNC H3C14 ZBTB16 SLC12A2 CYP2S1 CIDEA S100A11 KLK7 ACOT2 SLC16A14 PHYHIP FASN IL36G MPZ KRT31 CHP2 SMOX IGSF10 TMEM45B FADS1 ARFGEF3 RAB31 KPNA2 POSTN THY1 CCL26 FABP7 SOX9 S100A9 MSMO1 GRHL3 PPP4R1 BTC WFDC12 KRT14 COL6A3 CASP14 PPP1R3C ID4 SCGB2A2 FOXM1 GGH LCE3D CKS2 S100A8 KRT6B MSN MKI67 IFI27 KLK8 C1QTNF1 DCD SLURP2 GSDMC THBD PRSS27 PSORS1C2 CCL17 HS3ST6 SLURP1 PLA2G3 PDZK1IP1 SBNO2 KRT7 IL2RG MGST1 OAS2 LYPD3 ST14 MMP12 CEACAM6 COL6A5 GFUS CD1B EPHX3 PLA2G4D SCGB1D2 S100A16 GPD1 DUOX1 LYPD2 ACSBG1 KLK9 BARX2 CACNA1H TGM1 CISH H3C3 DGAT2L6 PKP3 KLK6 FUT2 H2AC13 LAD1 SPRR1A SPRR2A FOSL1 APOC1 FPR3 PIM1 IL4R PRSS3 SPRR2E P2RY1 CRACR2B H2AC19 CA2 TGM3 C5orf46 LAMP3 IFI44 H3C10 H3C11 H3C15 ADAM19 CLEC7A HEPHL1 CNFN KRT6A AQP9 PLAU SELE KCNK6 SPRR2F KRT19 FAR2 GJB4 CDC25B TMPRSS4 DUOXA1 AQP3 IL37 CXCL1 GALNT6 TIMP3 NELL2 SLC5A5 LCE5A ADIRF BMAL2 SPRR1B DEFB4A NOD2 IGFL4 CCL14 FABP5 SERPINB3 FA2H CLEC10A SACK1D CRAT OAS3 CYP4F8 TENT5B H2BC14 CST7 MPZL2 CCL2 HLA-DQA2 NEU2 CCL18 S100A12 GJB2 TMEM54 MX1 PNLIPRP3 HAL CLDN8 GNA15 LDLR FADS2 H2AC12 TWF1 ALOX15B PLA2G2F NUSAP1 NFKB2 APOD MAP3K14 PDK4 PLBD1 IRF7 GPR15LG CDC42EP1 PMEL H2BC11 CHI3L1 SPRR2G PNPLA5 LTF PTGES FOXC1 STAC2 WIF1 PGM2 PRSS53 SEC14L6 HMGCS2 OSMR PM20D1 LCP1 DEFB103A TNFRSF6B TAP1 CTSC THRSP APOE KRT15 H3C12 DEFB103B LRRC26 CEACAM5 CALML5 SOCS3 PLA2R1 OAS1 OGN H2AC16 CDH3 LY6D
Column: ad-38-375-s004.xls-ad-38-375-s004-Supplementary_Table_4_Differential_expression_analysis_results_for_the_GSE232127_dataset

Paper: PMC13655623
